Paper: PMC5729477
Gene lists read by software from the paper's tables and supplementary files (Rummagene). Names were converted to human gene symbols, whatever the organism studied; row order is not kept.

Column: bjc2017365x4.xlsx-Sheet1-Unnamed_1
Caption: Click here for additional data file
Genes (82): PLTP, SIRT3, C1QC, APOA2, CRP, TLN1, SERPINF1, QSOX1, CD14, PDE3A, GGT1, C1QB, SKAP2, ITIH4, PRG4, NUCB1, CNDP1, SRGAP2, DCD, VASN, ERVMER34-1, AHSG, SERPINF2, APOA4, APOC1, CFHR1, ITIH1, NID1, KIF24, ALCAM, SERPINA1, VCAM1, EXT2, FN1, DSG2, LRP1, APOM, DPP4, NLRP3, JTB, AXL, PIGR, APOA1, SLPI, APOC4, MRS2, MBL2, CFHR3, LCAT, JCHAIN, ALDOB, LUM, AMBP, ASB18, C1QA, LIPC, APOL1, ADH4, LBP, ITIH3, SERPINA3, SAA4, APOE, HGFAC, GPX3, LAMB1, PRSS2, THRB, C1R, PPBP, MMP9, PON1, BTD, APOB, CDHR2, RTEL1, GNAI2, ITIH2, OAF, SGCD, APOC3, MASP2

Column: bjc2017365x5.xlsx-Sheet1-Unnamed_2
Caption: Click here for additional data file
Genes (34): AMBP, PPBP, CNDP1, AHSG, THRB, LCAT, APOE, PLTP, SERPINF2, LBP, APOC3, APOA2, APOL1, PIGR, APOA4, CRP, FN1, APOA1, APOC1, ALDOB, C1QB, ERVMER34-1, C1R, PON1, APOB, LUM, SERPINA3, ITIH4, CD14, ITIH2, ITIH1, PRG4, ITIH3, QSOX1

Column: bjc2017365x1.xlsx-Sheet1-A_new_panel_of_pancreatic_cancer_biomarkers_discovered_using_a_mass_spectrometry-based_pipeline
Caption: Click here for additional data file
Genes (469): PRAP1, F13A1, PON3, CPN2, TLN1, SART3, VNN1, GNAO1, LUM, CWC27, EPYC, UQCRC2, KCNH1, PIGR, AMBP, FSTL1, ZHX3, ACKR3, TYRP1, IKBKB, ANXA13, RELN, APOA4, ECM1, GPNMB, TRRAP, C1RL, ACTC1, DBF4, IGFBP3, WNK4, SYTL5, GPX3, FEN1, C1QC, SRGAP2, HYDIN, OR6F1, HBD, KDM3A, MMP9, CALU, INHBC, JTB, ICAM2, PPIG, NF1, CD59, VRK2, PTPRS, BUD13, SERPINA1, LBX1, BNC2, RAB14, LDHA, PIMREG, ITIH1, SULT1C2, AP3B2, PPBP, KNTC1, IGFBP6, IGFBP5, FKBP4, KDM4A, ALG13, C2CD3, STAM, SPAG1, CAGE1, RRBP1, CNOT1, PDE6C, LRRC9, MTPN, LSAMP, DKK3, APOC3, PZP, GNPTG, RIOK1, PTGES2, KIF5A, UFC1, C2, KRABD3, SLC25A6, LPA, CHD6, F13B, PDGFC, ROBO4, APOE, WHRN, KNL1, CLOCK, SDC4, SGCD, PHF3, ISX, PDCD2, SVEP1, HSPA5, CSK, PCSK9, PROS1, DOCK5, TRAF7, LZTS1, MMRN1, NR2F6, KIF17, ENPP2, C1QA, MUC4, PARK7, NCOA4, XPNPEP1, URAD, LAMC3, BTD, GGT1, DISP1, NLRP3, GGH, ODF2L, TRAF1, DSC3, ACADL, EVC2, CARM1, VWA1, P2RX2, CENPE, GANAB, SPTA1, MSLN, MRS2, TIMP1, NIPBL, PRG4, FSIP2, LAMB1, UBC, MDN1, NCAM1, MYG1, SBSN, LCAT, CADM1, KSR2, ICAM5, SPICE1, FGF19, PPP6R3, CLIP2, RASA2, PTGDS, HRG, MYH10, TTC3, COQ3, DCLK3, ADAP2, CFAP251, DCD, GON4L, ERAP1, NEK10, LBP, SERPINA3, AEBP1, FANCM, C4BPA, CAND2, FAAH, RIPK3, UBR1, RYR2, ACTN3, GLI1, MYH9, LYVE1, HERC2, C1R, VPS11, NFIL3, APOB, SLX4, PTPRF, MMRN2, GRIK3, SCN4A, C1QB, PREP, USE1, APOA2, RORB, DMXL1, ICAM1, HBB, ASGR2, TIMP2, FARP1, HUS1B, UCN, TRPM1, HGFAC, ERVMER34-1, LDHB, QSOX1, HABP2, CFHR1, THBS4, FUBP1, GREM1, SRGN, PPM1B, PVR, APOM, NUTM1, COG3, KIF1B, THRB, CHL1, OAF, WDR43, GRIK1, ALDOB, SUGT1, KLKB1, STON1, PIGM, TDRD6, C1S, CAMP, IGF2R, MYPN, CXXC1, AGRN, ACTB, GP1BA, HIP1, TAF7, TMTC3, NEK11, SMC1A, PDIA3, ALDOA, APLF, IGF2, GSTO1, FCGBP, PTPRG, CYP21A2, ULK4, DOCK6, NPHP3, A1BG, TAS2R10, HYOU1, ABI3BP, VWF, LRRK1, GSE1, EXT2, ARAP1, APBB1, ITIH3, SGO2, NUP93, ACOD1, ESR2, SMC3, COTL1, MRC1, IGFBP2, CFB, SGTB, TEX9, PROCR, KNG1, FN1, JCHAIN, FAM20C, DMD, SERPINF2, AMD1, FBLN1, RIPK4, DAG1, NUCB1, SNX6, VASN, KLF12, SYNE2, APOL3, MASP2, TNXB, SCN2A, SLC25A14, ATRN, LALBA, SKAP2, TJP2, SHBG, MSH6, ICAM3, AKAP6, PATJ, TTC23, VCAM1, MACF1, REEP6, SPP2, DSG2, APOC1, ITIH4, C4BPB, MYO5B, TBC1D31, LAMA2, TET1, HAUS3, NRP1, PECAM1, TFRC, OR8U3, ADA2, FMN1, CDHR2, APOA1, IDE, COMP, LAMA3, MYLK, ALCAM, PRDX2, PI16, FCN3, MYT1L, IL1R2, AOC3, SNX13, ACAA1, DPP4, XIRP1, HEG1, MUC16, TPM4, BASP1, TMF1, CRP, PSMD1, PCSK6, MTOR, IGFBP4, POSTN, MNS1, APOC2, FHAD1, BLVRB, CSF1R, LMAN2, CFHR2, KALRN, APMAP, SELENOP, OSTN, MERTK, CFHR5, TTLL4, DOCK2, SELL, PLTP, HBS1L, NEO1, PRDX6, ACY1, MASP1, GPD2, ADAM12, GP5, ARC, CCDC3, MMP2, BAG6, CCL14, SMC1B, MMP12, S100A6, CALR, ECPAS, SERPINF1, PPIA, APOL1, OFD1, CNDP1, IRGQ, CD5L, GOLM1, NID1, ZMYM4, ROGDI, PCLO, ITIH2, RCN1, SYNE1, ABCC5, APOD, RBBP7, CD14, LRP1, POLR3A, PRDM1, LTBP1, KCNN1, TBCD, CNTN1, AFF3, FLNA, APOF, MCAM, EFEMP1, PON1, ALS2, HEPH, PROZ, APOC4, PIBF1, ARMC3, DOT1L, TLN2, BOD1L1, MBL2, CPSF4, GRM7, FCN2, PGK1, ICOSLG, OLFM1, NOL9, APOH, ACE, WHR1, FUT8, SIK3, SAA4, EED, CD44, HPSE, PROC, CD58, IGLL5, PATL1, PEPD, GNE, CFHR3, TPM3, CLSTN1, MUC2, FETUB, PTPRJ, P4HB, AHSG, OXR1, ORM1, CD109

Column: bjc2017365x3.xlsx-Sheet1-A_new_panel_of_pancreatic_cancer_biomarkers_discovered_using_a_mass_spectrometry-based_pipeline
Caption: Click here for additional data file
Genes (256): C1R, FBLN1, FBLN7, POSTN, DAW1, LCAT, RAB14, BMP1, C1QC, APOA2, APOB, PROC, CNTRL, ITIH1, CNTLN, ABCG2, SERPINA1, FCGBP, HSPB1, ERVMER34-1, TLN1, TSKU, FCN1, TYW1, MASP1, ECM1, C4BPA, DMKN, RNASE3, RAB1A, TIMP1, PCSK6, AMD1, CETP, KLKB1, NOTUM, C4BPB, SERPINA3, CCL18, OIT3, DOT1L, IGFBP3, HRG, LCN1, TRRAP, GAS6, EEF1A1, APOF, JCHAIN, PON3, SELENOP, ACTB, SERPINF1, P4HB, FBLN5, APEH, LAMB1, CD5L, ITIH3, GNPTG, APOD, F13B, ITIH4, PROS1, ADARB1, C1S, CYB5A, COPS6, FBN1, PKP4, ORM1, CFHR4, FN1, RAB18, MASP2, FERMT3, PDIA6, LECT2, FCN2, C1QA, NID1, VWF, ACTC1, EFEMP1, ACTN1, IGFBP5, CD14, RAB7A, ADO, CALR, STAB1, MBL2, PLTP, PZP, THRB, DEFA1, DCD, RHOA, CFHR2, ITLN1, AMBP, MYH6, APOL1, XPNPEP1, HGFAC, AZGP1, TXNL1, ALDOB, PON1, APOC1, MMRN1, APMAP, A1BG, FANK1, SLPI, DCLK2, BAG2, ACE2, HYAL1, ERP44, GPX3, ANXA2, CALU, SHBG, SPP2, APOC3, TTC22, MYL6, PRELP, HABP2, AXL, GP2, AHSG, SLC25A6, KIF24, CUL9, COMP, APOC2, APOA4, APOA1, KNG1, CRHBP, RELN, C1QB, PRG4, FOXP3, MYH9, VAT1, SAA4, IHH, IGFBP4, RASEF, CNDP1, SRGN, ROCK2, LALBA, RAC2, MFGE8, ACACA, MMRN2, CFHR3, PRDX2, TNXB, QSOX1, IGLL1, PPBP, LIPC, CFB, ASB18, GMEB1, LRP1, ANXA5, SIRT3, LTK, APOM, CFHR5, PRG3, BTD, SERPINA10, NUCB1, APOC4, SKIL, NCKAP1, LAMC1, CRP, FGL1, FAS, DAG1, LTBP1, CASP8, AHCY, APOA5, OAF, ACACB, LBP, PLIN2, ITIH2, DCC, HES3, INHBC, PLEC, TPM4, MRS2, PRSS2, PTPRF, HBB, GP5, FCN3, STAB2, PTGDS, ST6GAL1, RTEL1, XDH, CDC42, SERPINE1, CLSTN1, SCN2A, CTSG, HSPA5, CFHR1, HPSE, REEP6, APOE, PDE3A, SERPINF2, HYOU1, PRR4, TGFB1, CPN2, GANAB, PPIA, PIGR, ADAM12, TPM3, ANGPTL8, CYTL1, RCN1, VCAM1, CXCL12, ADGRV1, LAMA2, IGFBP2, RPGRIP1L, APOH, GREM1, F13A1, EEF2, DKK3, CAMP, NRP2, IGLL5, LUM, PCSK9, ADH4, GGT1, C2
